Source: Rummagene, which extracts columns of genes from supplementary tables. Genes are given as human symbols even where the study used another organism, and not in the table's order.

Genes (11): SPTA1, H3-3A, CREBBP, TP53, FGFR1, NF1, PIK3R1, ATRX, SOX10, PDGFRA, PPM1D
Column: vdaa142_suppl_supplementary_tables.xlsx-Table_S1_NGS_SNV_indel_data-Unnamed_5
Caption: the described institutional panel at UCSF or a variety of commercial sources (Figure 3, **Supplementary Tables 1–3**)  Click here for additional data file

Paper: PMC7739048
